Gene lists read by software from the paper's tables and supplementary files (Rummagene). Names were converted to human gene symbols, whatever the organism studied; row order is not kept.

Genes (7): AKT1 PTEN SLC2A1 SNX27 VPS26A VPS29 VPS35
Column: 10565_2025_10000_MOESM1_ESM.docx-0-Antibody

Paper: PMC11868302
